Paper: PMC12282169
Gene lists read by software from the paper's tables and supplementary files (Rummagene). Names were converted to human gene symbols, whatever the organism studied; row order is not kept.

Column: msystems.00167-25-s0002.pdf-0-Mouse_Name_Ileum
Genes (31): IL27 IL16 IL18 IL31 IL7 CXCL8 IFNL1 IL1A IL24 IL13 IL25 TXLNA IL33 IL17A IL20 IL19 IL3 IL21 IL34 IL26 IL32 IL37 IL10 IL15 IL2 IL4 IL5 IL22 IL9 IL6 IL11
